Paper: PMC4793227
Source: Rummagene, which extracts columns of genes from supplementary tables. Genes are given as human symbols even where the study used another organism, and not in the table's order.

Column: srep22868.nxml--Gene_Names
Caption: control cells. The primers of target genes and their annealing temperatures are listed in **Table 1**  Human oligonucleotide primers for qRT-PCROct4SOX2NANOGKLF4RUNX2OCNSPARCVEGFabFGFGAPDH
Genes (7): GAPDH, SOX2, KLF4, RUNX2, BGLAP, NANOG, SPARC
